Paper: PMC5003815 (part 2 of 2)
Source: Rummagene, which extracts columns of genes from supplementary tables. Genes are given as human symbols even where the study used another organism, and not in the table's order.

Column: mmc2.xlsx-Input-ESNG
Caption: al., 2012. RBDmap identifies an RBDpep at the N terminus of TXN (Figure 4B; **Table S1**)  Table S1. List of RBDs and Their Respective Peptides, Identified by RBDmap, Related to Figures 1 and S1
Genes (896): KATNB1 PC SHMT2 VSNL1 PUM1 PUF60 NOC3L CCAR2 HNRNPL TRIM25 ATP13A2 MGME1 AFF4 CHTOP LGALS1 ERAL1 RBM27 TMT1A POLR1E SFPQ RBM45 PDCD6 PRPF6 ZNF598 TARDBP STT3B HELZ2 LONP1 TRUB2 RPN1 PLEC ISG20L2 MTERF3 RBPMS IBTK TRAP1 FTSJ3 EIF4A1 ZCCHC17 MBNL3 PABPC4 AGO2 DNTTIP2 TNPO1 IMP4 MRPS31 YTHDC1 CS KTN1 CD59 KNOP1 SRP54 RPS26 MRPL32 SND1 RBMXL1 MIA3 DDX18 RPS27L TSR1 UFL1 GTF2B SEC16A ADARB1 EEF1D CCDC59 RMP64 BCLAF1 RBM39 BCLAF3 RPS10 NOP58 YBX1 RPS2 P4HB ATP5F1A NSUN5 TSLIG3B CACTIN GNL3 TNRC6A PRPF3 RPUSD2 DDX3X IGF2BP2 LARP4 PELO SECISBP2 SRP14 DNAJC1 LUC7L2 MRPS27 ZCCHC8 TFAM DNAJC2 DDX5 TUT7 MTDH SRSF3 CELF1 RBM47 RPF1 BYSL LLPH RPL22 MRPS9 SRPK1 DHX37 RPL24 PNN RCC2 CPEB2 SUPT6H CPSF6 FUBP3 SMNDC1 CPSF4 FASN RPA1 MKRN2 UTP20 CPSF7 ZC3H15 CSDE1 FSAF1 MRPL37 CASC3 MRPL42 RPL15 EIF2S1 APEX1 ALG3 LUC7L3 PHF5A IQGAP1 HNRNPA0 UPF1 PNO1 MRPL51 FRG1 AHNAK ZC3H7B ZC3H3 RPS21 LYAR ACTN4 CCDC9 DDX24 TOP3B RPL30 RPL36 PINX1 NSUN4 SRPK2 CBX8 HNRNPUL1 NONO EZR STRAP RPRD2 KIF2A TRMT10C EIF4A3 MTPAP MAPRE1 SCAF11 UBAP2L BZW2 MRPL2 EFTUD2 RPS5 GTPBP4 MFAP1 CCDC86 ESF1 TIAL1 RSL1D1 CPEB3 MRPL16 SUMO1 ZFR NPM1 SEC63 EWSR1 SDAD1 RC3H2 ATXN2 SPATS2 MRPL24 PSPC1 RPL23 UPF3B REXO4 RPL17 SSB SRSF1 PPRC1 DNAJA3 RPL3 RPS25 HNRNPM ATP1A1 DSP ESRP2 RRP12 ZC3H4 IK NUCLEOLIN SRSF2 RAVER1 RPL23A SRSF5 CDV3 MRPL28 RBM26 CTNNA1 CRKL YBX3 RPS3A DUSP11 ZC3HAV1 UTP18 FNDC3B URB2 TSLIG3A NGDN NOL6 UBA1 PDCD11 YTHDC2 MEX3D MAP1A NOP9 IGF2BP3 ZC3H14 RNH1 UTP11 IREB2 HJURP DDX46 ABT1 NGRN CAPRIN1 TLN1 XRN2 SRFBP1 EIF3A MTERF1 XAB2 RBMS1 STRBP AGO3 UTP25 NSUN2 ZC3H13 NOL10 PHF3 RPL6 EIF3B PEBP1 GADD45GIP1 LRRC40 SNU13 AQR GPATCH4 U2AF1 SNRNP70 MAK16 LSM3 BZW1 RPS16 RPL10 HNRNPR NAP1L4 MRPL47 COASY CPS1 BTF3 UTP14A UBTF THUMPD1 GEMIN5 RPS6 KIF1C EIF5 FAM120C FARSB RBM15 RPL7 UTP23 BICC1 TFB1M LSM14B PDIA6 TACO1 EFHD2 SLIRP DHX9 AKAP1 SURF2 CPEB4 RRP1B DHX15 NSA2 U2SURP EIF4ENIF1 YARS2 SUGP2 TXN EIF4G1 CDC40 TCF25 TENT4B NOL7 POLR2B ATXN2L MTO1 NPM3 MEPCE C1orf35 PDE12 CEP85 DIAPH3 FAM120A MACO1 WDR43 API5 MRPL20 CCDC47 PES1 SNRNP200 ZNFX1 SF3B2 YARS1 SRP68 GAR1 LRRC59 THRAP3 CCT4 EIF3J CEBPZ YTHDF3 SON MRPS18A NFX1 EIF3G HSPA9 WDR3 SAFB PPP1CB DRG1 SRP72 HNRNPA3 KRT18 RBM4 MTG2 RRP8 RPL27 TTF2 ANKRD31 KRR1 PYM1 MAP4 RPL14 SYF2 TEFM RPS15 EIF4G2 SET BMS1 FUBP1 PUM3 DDX10 RRP7A USP10 ZCCHC7 FASTKD2 TUBB4B NOA1 SSR1 DUT MPHOSPH10 RBM12B HDLBP TCOF1 TDRD3 ZCCHC24 HNRNPD NUFIP1 PAGE1 UBAP2 NKRF SRSF9 HSD17B10 MRPL38 CHERP XPO5 TSFM RPL21 EIF4B NCBP3 MRPL22 WDR36 ACSL3 MEX3C MRPL30 PTRH1 SF3A2 CHLSN PTPN1 ZNF277 AKAP8 ANKLE2 MRPL39 KPNA2 EBNA1BP2 GNL3L TRIP6 AARS2 MEX3B SYNCRIP HCFC1 ZC3H11A DDX54 HNRNPA1 ABCF1 LSM4 RRBP1 HLTF HERC5 ZNF106 ARFGEF3 SARS1 RPL4 SF3A3 PCBP1 DDX49 PDCD6IP EXOSC10 GRWD1 NOP14 DDX1 RPUSD3 DHX57 RBM22 MRPL27 RRP1 DHX8 SRSF10 DYNLL1 SURF6 NUSAP1 PRKAR2A DHX30 HNRNPA2B1 SPATS2L MKI67 DDX42 LRPPRC LARS1 SPEN MTERF4 TRMT2A EIF4A2 PAIP1 CSTF2 BRIX1 RPL12 NOP56 LSM8 PURB NOLC1 PPA2 SLC7A5 C12orf43 PTCD3 XRN1 CLUH PRKDC UNK EIF3D RBM42 RPS19BP1 NUDT21 PTBP2 PEG10 ZC3H10 CAT RPS28 TRMT1L NFXL1 RPS20 PTBP3 SRSF6 ZNF706 DHX29 HNRNPF GSPT1 AIMP2 FARSA CSTF2T ZC3H18 RPL22L1 YTHDF2 ZNF638 NOL11 STAU1 WDR33 STAU2 PPIG TRMT1 RPUSD4 CEPT1 GFM1 NOP53 NXF1 DDX28 ZNF622 SUPV3L1 ANKRD17 HNRNPC FASTKD1 SF1 MRPL18 CYB5R3 POLDIP3 DAP3 CNBP POLR2A UTP4 MATR3 FUS KRI1 NOP2 DCAF13 EIF2AK2 RPS8 USP36 RBM34 PSMD4 HNRNPLL RBPMS2 VCL PPIA C11orf68 MOV10 XRCC6 URB1 PUM2 CCDC9B ZRANB2 HNRNPU RPL7A TOP1 PWP2 MKRN1 RPL18A NUP155 SMC3 FEN1 ELAC2 MRPS24 VRK2 FBLL1 SF3A1 TCP1 RPL13 GNL2 LSG1 RPS4X ADARB2 EIF5B PUS1 MRPL46 PA2G4 AHCYL2 DIMT1 ADAR U2AF2 MRPL13 FASTKD4 RPF2 MRPS5 SLX9 EIF3E SPTBN1 RPL13A RBM25 TOE1 RBM10 TUT4 RBM5 LARP1B SART3 MRPL15 MTHFSD OAS3 RBM14 UTP6 PKM ANKHD1 ZNF326 NOL8 RPS13 PARP1 UTP3 ATP13A1 RPL38 MRPL44 ABCF3 PRORP ANLN DKC1 HSP90AB1 TTC14 ILF2 R3HDM1 STT3A METTL16 PELP1 SECISBP2L CTNND1 DDX31 DDX55 PCBP2 TFB2M METAP2 PDLIM5 ACO1 KHSRP CKAP4 HELZ RAVER2 TNRC6B HACD2 TRA2B EIF3L MYBBP1A ELAVL1 LAS1L MRPL4 SRRM2 PABPC4L AEN RNPS1 MTREX IGF2BP1 ANXA2 GTPBP6 BSG ZNF207 NOP16 FCF1 APOBEC3B FLNB PARP12 SLTM CCAR1 RRP36 CDKAL1 FASTKD5 SRSF11 SSBP1 SBDS DDX51 PATL1 AGO1 RPL5 DDX47 NAT10 RBM19 RPS14 ABCE1 HNRNPH1 NOL9 RBMS2 RPS3 DHX38 TAGLN2 RPL35A RRS1 RBM12 NCBP1 BAZ1B RPL18 EEF2 EEF1A1 APC PTBP1 LSM14A HEATR1 DIS3 ALYREF UNG KHDRBS1 TXLNG MRPL21 DNMT1 IPO7 MRPS7 ALKBH5 RPL27A TBL3 SPOUT1 ALG13 GTPBP1 MRPS15 NMT1 PRMT1 HSPA8 FBL RPL29 RC3H1 ETFA DROSHA UBE2O RBM28 PTDSS1 LRRC47 SUGP1 EIF3C MRPL57 SF3B1 NUFIP2 HNRNPH2 HNRNPDL TRA2A PRRC2C RACK1 MCAT EIF2D PPAN PDIA3 GAPDH R3HDM2 SRRT RRP15 POP1 LARP4B RPS12 RPL11 PRDX1 NIFK MRPL11 EIF4G3 PRPF8 RBM3 G3BP1 CSRP1 SERBP1 TEX10 ANXA7 RBMX RPS7 DDX17 TENT5A RBM6 SPTAN1 LARP1 RBM4B DDX50 GTPBP10 MRPL17 ABCF2 EIF3H SLC3A2 SAFB2 HNRNPK CNOT4 RTCB DUS3L PNPT1 PAK1IP1 DDX56 MRPS10 LENG8 PABPC1 MRPS23 NVL DHX33 ZNF346 EEF1G HSP90B1 MRPS28 MTIF2 FNDC3A RPL32 SF3B4 SRPRA PAWR RPS9 TRMT6 DHX36 DDX6 YTHDF1 PTCD1 LPP RBM33 HNRNPH3 ERMP1 CDC27 OASL NOM1 CRNKL1 LSM6 PRDX4 PRRC2A RPL31 MRPL1 FASTKD3 PQBP1 RPL7L1 MRPL9 DDX27 DDX39B PHF6 TBL2 RPL34 FXR2 UTP15 PURA SUPT5H PRPF31 SEC61A1 CATSPER4 DBR1 ETF1 MRPS25 ANXA11 GOLGA2 ARL6IP4 SUB1 LARP7 UPF2 RPS23 WDR74 FLNA CNOT12 PPP1R10 RPS24 DDX21 MRPL19 NOC2L CCT3 OLA1 FXR1 ZC3H8 MRPS35 STIM1 NOC4L SETD2 IGHMBP2 FSCN1 XRCC5 WDR75 MBNL1 PPIL4 TUFM RPS11 EIF4H MRPL41 GIGYF2 STAT3 ZC3H7A ELAVL2 RALY SQSTM1 G3BP2 PABPN1 PTCD2 CNOT1 GRSF1 ILF3 TIA1 FYTTD1 MRPL3 EIF2S2 RRP9 AKAP8L MAP3K20 MRPS14 NHP2 HNRNPAB RPL8 CCDC137 FMR1 LSM12 NOSIP ASCC3 SNW1 ACTBL2 CSTB CMSS1 MRM3 RPS27A POLRMT

Column: mmc2.xlsx-Input-Symbol
Caption: al., 2012. RBDmap identifies an RBDpep at the N terminus of TXN (Figure 4B; **Table S1**)  Table S1. List of RBDs and Their Respective Peptides, Identified by RBDmap, Related to Figures 1 and S1
Genes (905): MRPS28 ZC3H18 AKAP8L FASTKD1 HNRNPDL BMS1 AKAP8 MRPL11 GFM1 XRCC5 RPL3 METTL16 ZNF207 PRDX4 ADARB1 GAR1 EEF1A1 NAA38 UTP20 RSL1D1 RC3H1 RBM15 TRA2B RPL10 CTNND1 PTCD1 TAGLN2 ELAVL1 RBM14 SUPT6H TXLNG ZC3H10 TXN PNPT1 NOP16 CPSF4 RPS27A FASTKD4 MEPCE CCDC47 CEP85 SRSF10 SRSF5 DDX3X DNAJA3 SSR1 MRPL21 PTBP3 PURB CPEB4 MRPL51 PRRC2C SECISBP2L NAP1L4 LSM4 RPL34 CATSPER4 LRRC59 TSLIG3A SFPQ MRPL28 RBM33 XPO5 XRN2 PTDSS1 KRT18 ANLN PPIG PDIA6 EWSR1 HNRNPA0 RRBP1 CPSF6 PTCD2 DNAJC1 TSFM MRPL4 KPNA2 NOL9 CCDC59 MRPL19 YARS1 RC3H2 ZNF622 CYB5R3 BRIX1 UTP25 CACTIN ISG20L2 MRPL9 TRMT10C TBL2 MATR3 CELF1 YTHDC2 RPS14 URB2 CHERP TRIP6 NOP58 MRPL39 DIAPH3 RBM5 ANXA7 SSB DHX15 PCBP1 TRAP1 KNOP1 RPL27A MRPL44 HNRNPK WDR43 ZCCHC3 NFX1 EIF3D ZNF326 TRA2A DNAJC2 VSNL1 UTP4 DDX18 MRPL57 MRPS10 RBM47 EIF4B P4HB CSRP1 ATXN2L ABT1 FUS CCT4 STRBP PDE12 STAT3 TAF15 RTCB HNRNPC LARS1 ZC3H13 LSM14A BTF3 ADAR DNTTIP2 HNRNPUL1 REXO4 UBAP2L MAP1A SPATS2L MRPS15 LSM3 RPS12 ANKLE2 SLC3A2 RBM27 PABPN1 MRPL30 NOL7 FXR1 CLIC1 CCT3 AFF4 HSD17B10 PLEC TSR1 DHX9 RBM34 FEN1 HNRNPH1 LARP1B FARSB NIFK SMC3 TDRD3 RBM22 TUBB4B ELAC2 RPS20 EIF4G2 ZNF598 SF1 SF3B4 UTP15 HNRNPD TRMT2A EBNA1BP2 PPRC1 DNMT1 LLPH PAGE1 CCAR2 POP1 RBM15B ADARB2 SSBP1 SF3B1 DDX55 NFXL1 GIGYF2 EIF3J ETFA PPAN MCAT NOM1 DDX17 MRPS31 ABCF2 FRG1 APC RPS26 MRPL27 RRP15 PTRH1 ZNFX1 MRPL2 U2AF2 RPL5 RBM12B NOP53 SRSF11 RPS3A ATP1A1 GTF2B PRPF31 DHX30 CS NUSAP1 SRP54 HNRNPAB LSM14B PUM1 HSPA9 MRPS23 SNRNP200 DDX51 RPL23A MFAP1 HNRNPU YTHDC1 MRPL15 MRPL41 STAU1 CCDC9B TENT5A ZRANB2 RPS10 SON IGHMBP2 KTN1 MRPL42 NGRN NOC2L DIS3 SET EIF2S1 FAM120A UBAP2 DDX10 SLIRP POLRMT KRI1 PYM1 MRPL46 RPS6 SRP14 TNRC6B NOA1 UBE2O TOE1 STT3B CCAR1 G3BP1 YTHDF1 NOP14 ATP13A1 RBMX DHX38 RPS23 NOSIP ARL6IP4 LARP1 ALKBH5 MRPL47 ZC3H3 UTP11 ERAL1 PQBP1 RPL18 RRP12 TTC14 MRPS14 WDR3 CNOT4 NOL6 NOP2 EZR AQR FSAF1 DCAF13 SRRT SUB1 MEX3D KHDRBS1 POLDIP3 U2SURP ZNF346 GNL3L ATP13A2 TRMT1L API5 FCF1 CDC27 PTCD3 CRKL KATNB1 SNU13 SND1 SEC61A1 IK RPS2 RPS9 SEC63 RPS5 RPS21 MRPL22 PUM2 FSCN1 UTP6 HSP90B1 TCP1 COASY ALYREF RRP9 RPL4 AGO2 PDCD6 NOLC1 RBM25 ABCE1 DDX39B RPL21 OLA1 SUMO1 FUBP1 SRP68 MRPS7 SLTM WDR75 GOLGA2 LAS1L DDX54 DDX5 RPL12 C11orf68 CCDC9 CMSS1 EXOSC10 NSUN5 TFB1M GTPBP4 NUFIP2 BOP1 MRPS25 RBM39 ELAVL2 ZNF106 SUGP1 GEMIN5 DDX46 TBL3 PEBP1 NOP56 DDX21 ANXA2 MRPS9 RPS24 RPS13 GRSF1 TNRC6A EIF3L RPF1 ZC3H15 AGO1 PRPF6 MRPS35 RPS3 EEF2 RPS15 PNN RACK1 ZC3H14 VRK2 SMNDC1 LRRC47 UFL1 EIF4ENIF1 MRPS18A NVL RBMS1 EIF3C ACTN4 PTPN1 CTNNA1 PDCD6IP PTBP1 UNK GSPT1 DDX28 DYNLL1 CNBP NAT10 THRAP3 KIF2A IPO7 RBM4B DROSHA GNL3 HELZ CSTF2 RMP64 FMR1 AEN PDCD11 HLTF CPEB2 ANKRD17 MTERF3 MPHOSPH10 CKAP4 AGO3 PARP1 TACO1 UTP14A DDX27 EIF2AK2 HNRNPA1 PARP12 TUT4 CDKAL1 PPIL4 RPL7L1 RBM12 TENT4B NPM1 DDX1 ZCCHC8 MRPL1 RPL15 ASCC3 RPS8 PRKAR2A MRPL37 TRMT6 HNRNPLL EIF3G DDX49 SDAD1 FARSA RRP8 FASN SURF6 DHX33 NPM3 LONP1 UPF2 RPL30 EIF2D TUFM CSTB MYBBP1A FTSJ3 ZCCHC17 TFAM LSM6 RBPMS2 SF3B2 MRPS21 PTBP2 IMP4 PABPC1 WDR74 DUS3L BYSL YTHDF2 THUMPD1 TLN1 APOBEC3B DHX29 SART3 NSUN4 MRPL38 IGF2BP1 MRPS27 XRCC6 RALY EFHD2 NGDN SNRNP70 C1orf35 METAP2 UBTF CNOT1 SRP72 NUCLEOLIN RBPMS MBNL3 ALG13 CAT TSLIG3B SEC16A FXR2 DUSP11 CEBPZ PAK1IP1 MTDH TRIM25 MRM1 WDR46 NOL11 CBX8 RRS1 RPL31 NOL8 CHTOP AHCYL2 UBA1 SAFB RBM26 DDX31 MRPL18 LGALS1 MRPL17 ESF1 LARP7 PEG10 XRN1 ANKRD31 CD59 BZW2 SLX9 PC PKM CDV3 NSA2 UTP18 NSUN2 ZC3H7A R3HDM1 AKAP1 HJURP MEX3B XAB2 PABPC4L ZC3HAV1 EEF1D SHMT2 RPS18 RPUSD3 PABPC4 HNRNPF PNO1 CSDE1 LYAR RPL13A SF3A1 ACTBL2 YARS2 TEFM SRPRA BCLAF1 ZC3H4 EFTUD2 CASC3 HNRNPH2 SPTAN1 YBX1 DDX56 FBL SPATS2 RPL36 TCOF1 PRORP RPS11 ABCF3 RPL32 GNL2 ABCF1 CLUH PUM3 EIF4A3 ETF1 LENG8 TEX10 GAPDH ATP5F1A YBX3 ESRP2 PRMT1 BICC1 UTP3 ACSL3 TRUB2 LPP RPS27L MTO1 DDX24 PRPF8 RPS19BP1 RAVER2 PCBP2 HSPA8 PRDX1 POLR1E MKI67 LARP4 RBM45 STT3A MRM3 RPUSD4 FYTTD1 UTP23 RPL13 RBMS2 PWP2 HDLBP PRKDC NHP2 SRSF3 SPTBN1 RPL22L1 MRPS24 HNRNPL MTERF1 CPSF7 TOP3B SRSF1 CSTF2T RPL6 DDX50 HSP90AB1 TMT1A CDC40 SYNCRIP DRG1 ZNF277 MACO1 RPL14 MTERF4 ZCCHC7 SQSTM1 RPS16 EIF2S2 TNPO1 PPP1CB TIAL1 MIA3 EIF3E R3HDM2 U2AF1 HEATR1 BZW1 TOP1 PELP1 SPEN LSM12 HERC5 SETD2 FAM120C NXF1 PRPF3 RPF2 EIF4H MTG2 NOC3L IGF2BP2 CNOT12 EIF3A PPP1R10 G3BP2 SUPT5H SRSF9 HCFC1 NUDT21 AIMP2 SRFBP1 RPL17 RPRD2 RPL24 MT-ATP6 FNDC3B SRPK1 PHF3 PPA2 RCC1L FASTKD3 SRRM2 GTPBP10 SBDS DHX36 RRP7A AATF NKRF TRMT1 USP36 PATL1 NUP155 OASL IGF2BP3 USP10 NOP9 EIF3H OAS3 MTREX EIF3B MRPL13 VCL SF3A2 HNRNPH3 CPS1 SRSF6 TUT7 DSP PELO NCBP3 MTPAP RRP36 DUT LRRC40 ZC3H8 ALG3 PURA NOL10 STRAP RCC2 HACD2 DKC1 NMT1 RPA1 PINX1 ZNF638 SLC7A5 SERBP1 APEX1 SF3A3 PUF60 PA2G4 PDIA3 RBM10 ZCCHC24 ANKHD1 RBM4 RPL27 SECISBP2 PAWR KIF1C SRPK2 EIF4A2 PDLIM5 BCLAF3 MGME1 SAFB2 PSMD4 MOV10 C12orf43 IBTK IQGAP1 TCF25 PAIP1 RPL22 SURF2 RBM19 RPL35A LRPPRC LSM2 CHLSN PRRC2B HELZ2 RPL23 NOC4L DHX57 LSG1 POLR2B TARDBP RBM28 PUS1 SYF2 RPS7 RPUSD2 AARS2 MKRN1 ZC3H11A MAK16 DHX8 SPOUT1 LUC7L3 CAPRIN1 RPL38 GTPBP1 GADD45GIP1 RPS25 PES1 CCDC86 RPL7A URB1 TTF2 NOL12 MAPRE1 UPF3B FNDC3A PPIA LARP4B DDX42 DDX6 ARFGEF3 CCDC137 NCBP1 RPL18A TIA1 MRPS5 FASTKD5 RPL11 MAP3K20 DIMT1 STAU2 DDX47 DAP3 NUFIP1 POLR2A SUGP2 HNRNPA2B1 RNPS1 RRP1 FASTKD2 CPEB3 RPL8 ERMP1 WDR33 EIF5 MAP4 RPL29 EEF1G RBM3 DHX37 FLNB MTHFSD DDX52 MKRN2 RBM42 RBM6 SCAF11 IREB2 ZFR ZC3H7B RPS28 KHSRP GPATCH4 SNW1 HNRNPR HNRNPA3 ILF2 ANXA11 RPL7 CRNKL1 PSPC1 MRPL16 SRSF2 FLNA RBMXL1 EIF4G1 GRWD1 HNRNPM BAZ1B RPS4X SUPV3L1 FUBP3 BSG TFB2M MTIF2 MRPL45 STIM1 ATXN2 MEX3C RNH1 MRPL32 WDR36 PRRC2A DBR1 PHF6 MBNL1 ACO1 ZNF706 RPN1 UNG ILF3 MRPL24 EIF4A1 KRR1 UPF1 MRPL3 AHNAK NONO PHF5A RRP1B CEPT1 EIF5B

Column: mmc3.xlsx-RBDpep-ENSG; mmc3.xlsx-RBDpep-Symbol
Caption: disease mutations cluster within RBDs compared to natural variants (p = 0.0001796) (Figure 6G; **Table S4**)  Table S4. Mendelian Mutations Occurring within the RNA-Bound Fragments of RBPs and Their Associated Diseases, Related to Figure 6
Genes (15): HMGB1 DLD RPS19 FUS MECP2 MAT1A FLNA ACAT1 PARK7 SUCLG1 RPL6 PHGDH HADH FXR1 FBN1

Column: mmc3.xlsx-CandidateRBDpep-ENSG
Genes (25): MAT1A NOP9 DKC1 RPS19 ETFA FXR1 RDX MATR3 MECP2 ELAC2 RBM10 LRPPRC HADHB HADH PUS1 HMGB1 CPS1 HPRT1 ACAT1 FLNA RPL6 PARK7 DARS1 DLD FUS

Column: mmc3.xlsx-CandidateRBDpep-Symbol
Genes (26): PARK7 RBM10 ETFA DARS1 FXR1 HMGB1 DLD LRPPRC HADHB NOP9 PUS1 HADH FLNA RDX DKC1 H4C2 HPRT1 MATR3 ELAC2 ACAT1 RPL6 CPS1 FUS MAT1A RPS19 MECP2

Column: mmc3.xlsx-Input-ENSG; mmc3.xlsx-Input-Symbol
Genes (28): CPS1 RPS9 KRT18 DSP HDLBP WDR36 UTP20 SRSF6 TSFM SRP72 APC KTN1 MATR3 GIGYF2 IGHMBP2 NOP9 CD59 RPL35A AKAP8 FUS PHF6 SF3A1 LRRC47 LRPPRC ELAC2 FMR1 SNRNP200 MTPAP
